Gene lists read by software from the paper's tables and supplementary files (Rummagene). Names were converted to human gene symbols, whatever the organism studied; row order is not kept.

Genes (18): GNLY, NKG7, CST7, CENPF, GZMA, TUBA1B, CCL4, B2M, TYROBP, TYMS, GZMK, MT-CO2, HMGN2, HMGB2, STMN1, TUBB, H4C3, H2AZ1
Column: vlag044_supplementary_data.pdf-0-TRDV2

Genes (15): CTSW, RNF213, HOPX, ISG15, ZNF683, CCL5, TOX2, KLRC3, MT-ND6, CD1A, CD1B, SH2D1A, ITGA4, MT-ATP8, SMPD3
Column: vlag044_supplementary_data.pdf-1-CD1E

Genes (21): KLRB1, TSC22D3, RGS1, ITGA4, DENND2D, CD40LG, GZMK, HOPX, PLAC8, LTB, IL7R, FXYD5, CTSL, HLA-A, ERN1, S100A6, TCF7, AQP3, CD69, S100A4, TAGAP
Column: vlag044_supplementary_data.pdf-6-GZMA

Genes (22): H2AZ1, EEF1A1, GAS6, SMIM24, FYB1, H3C3, XCL2, HMGN2, HMGB2, TUBB, ARRB2, ZNF546, TYMS, IFI6, XCL1, NUCB2, HOPX, CENPF, TUBA1B, TMSB10, TOX2, TPT1
Column: vlag044_supplementary_data.pdf-7-LZTFL1

Genes (20): TOX2, SMPD3, JUNB, CCL5, JUN, KLF6, GATA3, TSPYL2, LTB, SH2D1A, LY6E, BTG2, DUSP1, BIRC2, KLRC3, NREP, ZNF683, ITGA4, ZFP36, TSC22D3
Column: vlag044_supplementary_data.pdf-8-CTSW

Genes (17): GLB1, SMIM24, IGFBP4, XKR9, SHPK, FBXL6, GNG4, LGALS1, LIN52, SLC27A1, LYSMD4, SLC25A3, SOD1, PARK7, BCO2, PRDX2, IGFLR1
Column: vlag044_supplementary_data.pdf-9-STMN1

Genes (18): FUS, PCM1, NSMF, HMGN4, ARPC5L, POLR2I, MRPS18C, CHD3, GUK1, TOMM20, BEX3, MED30, FTL, ZDHHC24, PEAK1, RBBP7, EIF2A, SON
Column: vlag044_supplementary_data.pdf-14-CMTM8

Paper: PMC13597122
